Paper: PMC6832851
Gene lists read by software from the paper's tables and supplementary files (Rummagene). Names were converted to human gene symbols, whatever the organism studied; row order is not kept.

Column: v1.xml-Table_1-mRNA
Genes (5): ABCA1, ACAT1, HMGCR, LDLR, SQLE
